Paper: PMC5379954
Gene lists read by software from the paper's tables and supplementary files (Rummagene). Names were converted to human gene symbols, whatever the organism studied; row order is not kept.

Column: JCB_201610111.nxml--Genes
Caption: of germline mutations in genes coding for factors involved in telomere maintenance and repair (**Table 1**)  Genes known to cause telomeropathies when defective, as well as the telomere-related processes and protein complexes in which they are involvedTERCTERTDKC1NOP10NHP2TCBA1TIN2TPP1RTEL1CTC1PARNNAF1
Genes (10): CTC1 DKC1 NAF1 NHP2 NOP10 PARN RTEL1 TERT TINF2 TPP1
